Paper: PMC8898985 (part 11 of 12)
Source: Rummagene, which extracts columns of genes from supplementary tables. Genes are given as human symbols even where the study used another organism, and not in the table's order.

Column: NIHMS1734801-supplement-1734801_Supp_table.xlsx-10C-iGLUT
Caption: at WiCell confirmed normal karyotype of all donor lines. Donor meta-data are included in **Supplementary Table 1A**
Genes (1227): ABCA3 ABCA5 ABCB9 ABCD2 ABCG1 ABHD2 ABI1 ABI3BP ABITRAM ABLIM2 ACBD6 ACKR1 ACTL6B ACVR2B ADAM11 ADAM22 ADAMTSL3 ADAP1 ADAT1 ADCY1 ADCY9 ADD2 ADGRB3 ADGRL3 ADO AFF3 AGAP1 AGBL3 AGBL4 AGO4 AGTPBP1 AIG1 AK1 AKAP11 AKAP6 AKAP9 AKT3 ALCAM ALG14 ALMS1 ALOXE3 AMFR AMH ANK1 ANK2 ANK3 ANKDD1B ANKH ANKIB1 ANKRD10 ANKRD11 ANKRD12 ANKRD13A ANKRD23 ANKRD40 ANKRD44 ANKS1B ANO5 AP2B1 AP3B2 AP3M2 AP3S2 APBA1 APBB2 APC2 APP ARHGAP18 ARHGAP20 ARHGAP21 ARHGEF2 ARID1B ARK2C ARL10 ARL17B ARMC2 ARMH2 ARNT2 ARPP19 ASAP1 ASB15 ASF1A ASH1L ASIC1 ASIC4 ASPDH ASXL3 ATAD1 ATAD2B ATAT1 ATE1 ATF2 ATG13 ATOSA ATP1B1 ATP2B2 ATP6V0A1 ATP6V0D1 ATP6V0E2 ATP6V1E2 ATP6V1G1 ATP6V1G2 ATP8A1 ATPAF2 ATXN1 ATXN7 ATXN7L3 AVL9 AXDND1 AZIN2 B3GALNT1 B3GALT2 B3GAT1 B3GAT2 B3GNT4 BACH1 BACH2 BAHCC1 BASP1 BAZ2B BBS5 BCL2L2 BCL7A BEAN1 BEND6 BHLHE22 BICD1 BIN1 BLOC1S2 BLOC1S6 BMP8A BMPR2 BNC1 BNIP3L BOD1L1 BORCS7 BRD1 BRINP2 BRINP3 BRSK2 BRWD1 BSN BTG1 BTN2A1 BTRC C11orf87 C12orf76 C15orf61 C17orf75 C18orf32 C1orf21 C1orf216 C1orf52 C2orf66 C2orf80 C3orf62 C3orf70 C4orf33 C5orf24 C5orf63 CA10 CACNA1A CACNA1C CACNA1D CACNA2D1 CACNA2D3 CACNB1 CACNB3 CACNB4 CADM1 CADM2 CADM3 CADPS CAMK1D CAMKK2 CAMSAP2 CARF CASD1 CATSPERE CAVIN4 CBLB CBX4 CCDC112 CCDC149 CCDC174 CCDC175 CCDC182 CCDC62 CCDC85A CCDC90B CCDC92 CCER2 CCNDBP1 CCP110 CCSER1 CD14 CDC42BPA CDH10 CDH11 CDH18 CDH8 CDHR4 CDK19 CDK5R1 CDKL1 CDKL4 CDS2 CELF3 CEP15 CEP170 CERS6 CERT1 CFAP184 CFAP61 CGGBP1 CHD2 CHD3 CHD9 CHMP5 CHN2 CHRM2 CHRM4 CHRNA3 CHRNA5 CHRNB2 CHST9 CIRSR CLASP1 CLASP2 CLCN3 CLIP1 CLSTN3 CLVS1 CMIP CNST CNTFR CNTLN CNTN2 CNTNAP2 CNTNAP4 CNTNAP5 COA8 COCH COG8 COL19A1 COP1 CORO1A CPB1 CPEB1 CPLX1 CPNE7 CRACD CREB5 CREBRF CRIPT CRK CRPPA CSMD3 CSNK1G1 CSTPP1 CTIF CTNNA2 CTNND2 CTSS CTSW CTTNBP2NL CYFIP2 CYLD CYP19A1 CYP7B1 CYTH1 DAAM1 DAB1 DACH1 DCC DCTN3 DDHD2 DDX19B DENND1B DENND2A DENND3 DENND4A DENND6B DERL1 DERL2 DGKI DIP2B DIP2C DIPK1A DISP2 DISP3 DLG2 DLG4 DLK2 DMGDH DMXL2 DNAAF9 DNAH10 DNAH12 DNAJA1 DNAJB4 DNAJB9 DNAJC9 DNER DNM3 DOK3 DOP1A DOP1B DPF1 DPF3 DPP10 DPYD DPYSL2 DPYSL4 DPYSL5 DRC2 DRC5 DRD2 DST DTNA DUSP18 DUSP8 DYM DYNC1I2 DYNC1LI2 DZANK1 EBF4 EDEM3 EDIL3 EEF1A2 EFEMP1 EFNB3 EHBP1 EID2B EIF4G3 ELAVL2 ELAVL4 ELP1 EML6 ENOX1 ENTPD6 EPB41 EPB41L3 EPC2 EPHA10 EPHA5 EPHA7 EPHB2 EPN2 ERBB4 ERC2 ERCC4 ERCC8 ERP44 ESAM ETFB ETNK1 ETV5 EVI5L EXOC1 EXOC4 EXOG EYS FAF1 FAHD1 FAM117B FAM120B FAM13B FAM168B FAM170A FAM177A1 FAM177B FAM186A FAM219B FAM228B FAM237A FARP1 FAT3 FBXL17 FBXL2 FBXL20 FBXO11 FBXO31 FBXO34 FBXO38 FBXO45 FER FEZ1 FGF12 FGF9 FHIP2A FLACC1 FMN2 FMNL2 FNIP2 FOXK2 FOXO3 FREM3 FRMD5 FRRS1L FRS2 FRYL FSTL5 FYN FYRD1 GABARAPL2 GABBR2 GABPB1 GABRA2 GABRG2 GALNT13 GALNT15 GALNT8 GAP43 GBF1 GCNT4 GCSAML GDAP1 GET1 GFOD1 GFOD2 GGNBP2 GIMAP8 GKAP1 GNA13 GNAL GNAO1 GNB1 GNG3 GNL1 GOLGA3 GOPC GOSR1 GPATCH11 GPATCH2L GPC2 GPD1L GPHN GPM6A GPR135 GPR137C GPR155 GPR156 GPR162 GPR35 GPR45 GPR61 GRIA2 GRID1 GRIN2A GRK4 GRM5 GRM7 GRM8 GSDME GSE1 GTF2A1 GTF2IRD2 HAPSTR1 HARBI1 HARS1 HAX1 HCFC2 HCN1 HCN3 HCN4 HDGFL3 HEATR5B HECTD1 HECW2 HEXIM1 HID1 HINFP HIP1R HMBOX1 HMOX2 HOPX HORMAD1 HOXB9 HOXD3 HOXD9 HS3ST1 HS6ST3 HSD11B1L HSPA12A HSPA1L HTR3B HTR5A ICA1L IFIT5 IFNAR1 IFT43 IGFL4 IGIP IL20 INA INO80D INPP1 INSIG2 INSYN1 INSYN2B IPCEF1 IQCJ-SCHIP1 IRX1 ISCA1 ISL2 ITFG1 ITGA9 JAKMIP1 JHY JMJD6 JPT1 KALRN KANSL3 KAZN KCNAB1 KCNB1 KCNC2 KCND3 KCNH7 KCNIP1 KCNIP4 KCNJ12 KCNJ9 KCNK3 KCNMA1 KCNT2 KCTD10 KCTD21 KDM4A KDM4B KDM5B KDM6B KIAA0513 KIAA0825 KIAA1549 KIAA1958 KIF13A KIF1B KIF21A KIF21B KIF2A KIF5A KIFAP3 KIFBP KIRREL3 KLC1 KLC2 KLC4 KLF10 KLF11 KLF12 KLF13 KLF6 KLF7 KLHDC10 KLHL2 KLHL20 KLHL29 KLHL41 KLHL8 KLHL9 KLRF2 KMT2A KMT2E KMT5A KSR2 LARGE1 LATS1 LEF1 LETM2 LHFPL3 LIG4 LIMK2 LIN54 LIN7B LIN7C LINGO2 LINGO3 LMBRD1 LNPEP LNPK LOXHD1 LRCH1 LRFN5 LRP1B LRRC36 LRRC4B LRRC4C LRRC57 LRRC7 LRRD1 LRRFIP2 LRSAM1 LY6H LYSMD1 LYSMD4 LYZ LZTS1 MACROD2 MADD MAFF MAN1A2 MAN2A2 MANEAL MAP1A MAP1LC3A MAP1LC3B MAP2 MAP2K6 MAP3K12 MAP3K7CL MAP4 MAP6 MAP9 MAPK1 MAPK10 MAPK11 MAPK4 MAPK8IP2 MAPRE3 MAPT MARCHF1 MARCHF4 MARCHF5 MARK1 MAST1 MAST4 MATN1 MAX MBD5 MBLAC2 MBNL1 MBOAT2 MCF2L2 MCTP1 MDGA2 ME1 MED19 MED23 MED8 MEF2A MEGF11 MEP1B MEX3C MFAP3 MFAP3L MFSD6 MGAM2 MGAT3 MGAT4C MICU3 MIEF1 MINAR1 MINDY2 MKX MLLT11 MLLT3 MLN MMD MOB3B MORC2 MOSMO MPPED1 MPPED2 MRPS33 MSR1 MSRB3 MTMR3 MTMR4 MTMR7 MVB12B MXD1 MXRA7 MYH15 MYO16 MYO1B MYO5A MYT1L NAA11 NACAD NALCN NAT16 NAV3 NBEAL1 NCALD NCAM1 NCAN NCOA2 NCOA5 NCOA6 NCS1 NDEL1 NDFIP1 NDFIP2 NDRG4 NDUFS1 NEBL NEK1 NELL1 NEURL1 NEUROG2 NFASC NFE2L1 NFIA NFKBIL1 NFX1 NGFR NHLH1 NHLH2 NIN NIPAL3 NKAIN2 NME6 NMNAT2 NOL4L NOVA1 NOVA2 NPTXR NRBF2 NRCAM NRG2 NRP1 NRXN1 NRXN2 NSD3 NSF NSG1 NT5C2 NT5C3A NTM NTRK3 NUDCD3 NUTM2B NWD2 NXPH1 NXPH2 NXPH4 NYAP1 NYAP2 OASL OLFM3 OR10Z1 OSBP2 OTOL1 OXSM P2RX2 P2RX3 P4HA2 PACS2 PACSIN2 PAFAH1B1 PAG1 PAIP2B PAK2 PALM PANK3 PBRM1 PBX1 PCBD2 PCBP2 PCBP3 PCDH17 PCDH7 PCDH9 PCDHAC1 PCDHB10 PCDHB11 PCDHB12 PCDHB14 PCDHB15 PCDHB4 PCDHB5 PCDHB6 PCDHB7 PCDHB8 PCDHB9 PCDHGA1 PCDHGA2 PCLO PCSK1 PCSK2 PDE1B PDE4D PDZD7 PELI2 PFKFB3 PGBD1 PGM2L1 PHAX PHC3 PHF14 PHF21A PHF21B PHF24 PHKB PHOSPHO2 PI4KA PICALM PID1 PIGZ PIK3C2B PIK3IP1 PIP4K2B PIP4P2 PIRT PITPNM2 PJA2 PKIB PLAAT2 PLCL1 PLCXD3 PLEKHA6 PLEKHD1 PLPPR5 PLXNA2 PLXNA4 PMM1 PMS2 PNPLA1 PNPLA8 POLK PPIL6 PPM1E PPM1L PPP1R13B PPP1R18 PPP1R1A PPP1R1C PPP1R21 PPP2R2C PPP2R3A PPP2R5B PPP3CB PPP3CC PRICKLE2 PRKAR2A PRKAR2B PRKCA PRKCB PRKCE PRKG1 PRKG2 PRORP PROX1 PROX2 PRSS27 PSD PSD3 PSEN1 PTBP2 PTN PTPRH PTPRN PTPRN2 PTPRO PTPRR PXDNL PXK QTMAN R3HDM2 RAB11FIP2 RAB27B RAB2A RAB3C RAB3IP RAB40B RAB6A RABEP1 RABGAP1 RAD54L2 RAD9B RAI1 RALGPS1 RAPGEF4 RASSF1 RBFOX1 RBKS RBM33 RBM5 RBMS3 RC3H2 RCOR3 REEP1 REEP2 RELN RERE REV3L RFX3 RFX7 RGMB RGS17 RGS8 RGS9BP RHOQ RICTOR RIIAD1 RIMKLA RIMS1 RIMS2 RIMS3 RIPOR1 RIT1 RMND5A RNF111 RNF122 RNF145 RNF157 RNF180 RNF185 RNF24 RNF38 RNF5 ROBO2 RORA RPAP2 RPS6KL1 RRAGC RRN3 RSPO3 RTN1 RTN3 RTN4 RTN4RL1 RTN4RL2 RUNDC3B RUSC2 RWDD2A RYR3 SACS SAMD3 SAXO2 SBNO1 SCAI SCAMP1 SCAND3 SCAPER SCHIP1 SCLT1 SCMH1 SCN1A SCN2A SCN3A SCN7A SCN8A SCN9A SCNM1 SCYL2 SDCCAG8 SDK1 SEC61A2 SECISBP2L SEMA3D SEMA6D SEPTIN3 SEPTIN4 SEPTIN7 SERGEF SERINC4 SERPINI1 SETD2 SETD7 SEZ6L SGCD SGCG SGCZ SH2D3C SH2D4B SH3GL3 SHANK1 SHISA6 SHTN1 SIPA1L2 SIRT2 SKA2 SLAIN2 SLC17A2 SLC17A4 SLC18A3 SLC22A7 SLC25A12 SLC25A20 SLC25A27 SLC30A8 SLC35G2 SLC39A6 SLC4A10 SLC4A8 SLC5A7 SLC6A17 SLC6A19 SLC7A1 SLC7A6 SLC8A1 SLC8A2 SLC8A3 SLC9A9 SLC9B1 SLC9B2 SLC9C2 SLFNL1 SLIT2 SMAP1 SMARCAD1 SMDT1 SMPD3 SMYD2 SNAP91 SNAPC3 SNCA SNCAIP SNN SNRK SNRNP27 SNX14 SNX19 SOAT1 SOBP SOCS4 SORBS1 SORCS2 SOX5 SPAG16 SPHKAP SPIN1 SPNS2 SPOCK1 SPOCK3 SPPL3 SPTBN1 SRD5A1 SRD5A2 SRPK2 SRRM4 SSBP3 ST7 ST7L ST8SIA1 STAG1 STAM2 STAU1 STAU2 STH STMN3 STX18 STX1A STX2 STX7 STXBP1 SULT4A1 SUPT7L SYBU SYN2 SYNE1 SYNE2 SYT1 SYT13 SYT16 SYT2 SYT3 SYT4 SYT5 TAC4 TACC1 TACC2 TADA2B TANK TAPT1 TBC1D19 TBC1D5 TBCB TBP TCP11L2 TDO2 TDRD6 TENM2 TENM4 TERB1 TET2 TET3 TFAP2E TFG THAP3 THOC5 THRA THSD1 TLCD3B TLN2 TLX1 TM2D3 TMCC2 TMEFF2 TMEM170B TMEM178A TMEM178B TMEM233 TMEM268 TMEM50B TMEM62 TNFRSF4 TNKS TNR TOLLIP TOM1L2 TOR2A TP53BP1 TP53INP2 TPH1 TPPP3 TRAF3 TRAF6 TRIM13 TRIM35 TRIM67 TRIM9 TRIP4 TSHZ2 TSHZ3 TSNAXIP1 TSPAN2 TSPYL4 TTBK1 TTC21B TTC7B TTL TTLL1 TTLL11 TUBGCP4 TULP4 TXNDC16 UBASH3B UBE2L6 UBR3 UBXN2B UFM1 UNC79 UNCX UPF3A USP24 USP31 USP34 UTS2B VAMP4 VANGL2 VASH1 VPS26B VPS37A VPS39 VPS45 VPS8 VPS9D1 VTI1A VWC2L WDFY2 WDFY3 WDFY4 WDR25 WDR31 WDR82 WNT2B WNT3 WRNIP1 XBP1 XKR4 XPR1 XRRA1 YAF2 YPEL1 YWHAB YWHAG YY1AP1 ZBED4 ZBTB1 ZBTB26 ZBTB34 ZBTB41 ZBTB43 ZC3H11D ZC3H8 ZCCHC17 ZFAND3 ZFHX3 ZFP1 ZFP69B ZFTA ZFYVE1 ZHX1 ZHX3 ZKSCAN7 ZKSCAN8 ZNF10 ZNF12 ZNF136 ZNF250 ZNF316 ZNF322 ZNF34 ZNF35 ZNF354C ZNF365 ZNF382 ZNF385D ZNF391 ZNF436 ZNF445 ZNF512 ZNF518B ZNF536 ZNF540 ZNF555 ZNF560 ZNF608 ZNF627 ZNF654 ZNF664 ZNF713 ZNF778 ZNF800 ZNF804A ZNF821 ZNF836 ZNF862 ZSCAN12 ZSCAN26 ZSCAN29 ZSCAN9 ZSWIM3 ZSWIM6

Column: NIHMS1734801-supplement-1734801_Supp_table.xlsx-10D-iDAN
Caption: at WiCell confirmed normal karyotype of all donor lines. Donor meta-data are included in **Supplementary Table 1A**
Genes (821): A3GALT2 ABCB5 ABCC8 ABCD2 ABHD14A ABLIM1 ACE ACHE ACTL6B ACVR1 ADAP1 ADARB1 ADCY6 ADGRA1 ADGRB1 ADGRG7 ADGRL3 ADIPOR2 AGAP2 AGAP3 AGRP AJAP1 AJM1 AK5 ALCAM ALK ALX4 ANGPTL4 ANK1 ANK2 ANK3 ANKRD13B ANKRD23 ANO4 ANXA2 AP2M1 AP3B2 APBA2 AQP10 ARFGEF2 ARHGAP44 ARL3 ARL4C ARMC3 ARNT2 ASIC2 ASPDH ASPHD1 ASPNAT ASTN2 ASXL3 ATOSA ATP13A2 ATP1A3 ATP2B2 ATP6V0B ATP6V0D1 ATP6V1G2 ATP6V1G3 ATP9A ATXN1 ATXN7L2 B3GNT4 BACE1 BACH2 BAD BASP1 BBS5 BDNF BEGAIN BICD1 BIK BLTP1 BORCS7 BSN BTBD9 BTN2A1 BTRC C11orf97 C12orf76 C15orf61 C16orf82 C1QL1 C1QL3 C1orf105 C2CD4A C2CD4B C2orf80 C3orf18 C8orf34 CABP1 CACNA1B CACNA1C CACNA1D CACNA1I CACNB2 CACNB3 CACNG2 CADPS CALB2 CAMK2N2 CAMSAP2 CAMTA1 CATSPER3 CAVIN2 CBARP CCDC30 CCDC32 CCDC92 CCM2 CCN5 CD14 CD3D CD47 CDH13 CDK5 CDKN2C CEACAM19 CEBPA CEP170B CERS1 CERS6 CFAP251 CFAP90 CFH CGREF1 CHPF2 CHRM4 CHRNA3 CHRNA4 CHRNB4 CHST1 CHST11 CHST3 CIMIP6 CKMT1A CKMT1B CLIC1 CLIP1 CLPTM1 CLVS1 CLVS2 CMIP CNIH2 CNTN3 CNTN5 CNTNAP2 COL1A2 COL6A1 CORO1A CORO2B CPE CPEB1 CPEB2 CPNE7 CRACDL CREB5 CREG2 CREM CRHBP CRYAB CSRNP3 CSTPP1 CTNND2 CTSD CTSS CX3CL1 CYB561 CYB561D1 CYP17A1 CYP1A1 CYP46A1 CYP51A1 CYSTM1 DACH1 DAGLA DDN DENND2A DGKG DGKI DHH DIP2B DIP2C DIRAS1 DIRAS2 DISP3 DKK3 DLGAP2 DLGAP3 DLL1 DLX2 DMXL2 DNAH7 DNAI7 DNAJB9 DNAJC12 DNAJC5 DND1 DNM3 DOCK3 DOK4 DOK5 DOK6 DOP1B DPYD DPYSL5 DRD2 DSTYK DUSP15 DUSP26 DUSP28 DVL3 DZIP3 EBF1 EBF3 ECM1 ECT2L EDIL3 EEA1 EEF1A2 EEIG2 EFCAB5 EFNB2 EGR3 ELOVL2 EMC10 EML6 ENO2 ENOX1 EPB41L1 EPM2AIP1 ERF EVI5L EVL EXOC6B EYS F2R FAAH FABP6 FADS3 FAH FAHD1 FAM131A FAM135B FAM13C FAM151B FAM167A FAM216A FANK1 FBXL16 FBXL17 FBXL22 FHOD3 FKRP FLOT1 FLYWCH1 FMN2 FN1 FNDC10 FNDC5 FOS FOXD4 FOXO6 FXR2 G6PC3 GABBR1 GABBR2 GALNTL5 GAP43 GARNL3 GCNT4 GDF9 GDPGP1 GFOD1 GFOD2 GFRA3 GGT7 GIPR GIT1 GLRA3 GMPR GNAS GNB2 GNGT2 GPC2 GPLD1 GPR12 GPR137 GPR155 GPR158 GPR35 GPR52 GPR68 GPR83 GPR85 GPSM1 GRIA2 GRIK2 GRIN2B GRINA GSDME GYPC HAGH HAPLN4 HARS1 HCN1 HCN3 HCRTR1 HDAC5 HECA HERC1 HES4 HIC1 HIVEP3 HLF HMOX2 HORMAD1 HPD HR HS6ST3 HSPA12A HSPA1B HTR1B HUNK HYAL3 HYDIN ICA1L IDH3A IFT57 IGSF8 IL11 INAFM1 INPP4A INPP4B INSIG2 INSM2 INSYN1 INSYN2B IPO13 IQCE IQSEC3 ITGA3 ITGA9 ITGBL1 ITIH3 ITSN2 JAZF1 JKAMP JMJD6 JOSD2 KAT2B KCNB1 KCNC2 KCND3 KCNIP2 KCNJ3 KCNJ9 KCNK10 KCNK12 KCNK3 KCNK9 KCNMA1 KCNQ2 KCNQ5 KCNS1 KCNS2 KCTD13 KCTD7 KIAA0319 KIAA0825 KIDINS220 KIF17 KIF1A KIF21A KIF21B KIF5A KIFAP3 KIFC3 KISS1R KLC1 KLC2 KLF5 KLHL1 KLHL18 KLHL2 KLHL32 KLHL41 KLHL42 KSR2 KY L3MBTL4 LAMP1 LAMTOR3 LCAT LDLRAD4 LETM2 LGSN LHFPL5 LHFPL6 LIG4 LILRA2 LIMK1 LINGO2 LMBRD2 LRFN2 LRRC23 LRRC41 LRRC4B LRRC73 LRRC75A LRRC8C LSS LY6E LYNX1 LZTS1 MACROD2 MADD MAGI2 MAMDC2 MAN2B2 MANEAL MAP1LC3A MAP2 MAP3K19 MAP9 MAPK10 MAPK11 MAPK3 MARCHF1 MAST3 MATCAP2 MBD2 MBOAT2 MCHR1 MCTP1 MDGA2 MDK ME1 MEGF11 MEP1B MFAP3L MGAT4A MGAT5 MGLL MIB2 MICAL3 MLN MON1A MS4A8 MSANTD1 MTCH1 MTMR4 MTSS1 MTSS2 MTURN MUC20 MVB12B MVD MXRA7 MYCBP2 MYH15 MYO16 MYO18A MYO5A NACAD NAT14 NBEAL1 NBL1 NBPF20 NCAM1 NCAN NCDN NDRG3 NDRG4 NEBL NEURL1 NEURL3 NFASC NGEF NICOL1 NISCH NKAIN1 NKAIN2 NLK NMB NMU NOL4 NPTN NPTX1 NR4A2 NRBP2 NRCAM NRG1 NRG2 NRSN2 NRXN1 NRXN2 NRXN3 NSD3 NTM NTN3 NTRK3 NUDT18 NUTF2 OAF ODAPH OLFM1 OLFM2 OR51B6 OR5M1 OS9 OSTM1 OTUD7A P2RX7 PACS1 PACSIN2 PAG1 PARD6A PCBP3 PCDH17 PCDH9 PCDHA12 PCDHA7 PCDHAC1 PCDHAC2 PCDHB10 PCDHB14 PCDHB6 PCDHB9 PCLO PDE4D PEBP4 PELI3 PEX16 PGPEP1 PHACTR1 PHC2 PHC3 PHYHIPL PIP4K2B PITPNM3 PLA2G15 PLA2G1B PLCL1 PLCXD2 PLEC PLEKHB2 PLPPR1 PLXNA4 PMEPA1 PMFBP1 PNMT PNPLA8 PPARGC1A PPFIA2 PPM1E PPP1R13B PPP1R16B PPP1R1A PPP2R2B PPP2R5B PPY PRKACA PRKCB PRKCE PRKD1 PROX1 PRR16 PRR29 PSD2 PTDSS1 PTGIR PTP4A1 PTPRE PTPRH PTPRN2 PTPRO PVR QPCT RAB27B RAB3C RABGEF1 RABL2B RALGAPA1 RAP1GAP RAPGEF4 RBFOX3 RBM24 REEP2 RELCH RERG RET RGS17 RGS4 RGS7 RGS9BP RILPL1 RIMKLA RIMS1 RIMS3 RIPPLY2 RIT2 RNASE1 RNASET2 RNF103 RNF19B RPS6KA2 RSPH9 RTN4 RTN4RL1 RUBCN RUNDC3B RUNX1T1 RXRG S100A16 SAMD10 SAMD15 SAMD3 SCAPER SCFD2 SCG3 SCGN SCN2A SCN2B SCN3A SCN9A SCRN1 SCRT1 SDC3 SEC11C SEC14L6 SEC23A SEC61A2 SEMA6D SEPTIN4 SEZ6L SEZ6L2 SGCD SGIP1 SGPP2 SGSM1 SHANK3 SHISA4 SHISA6 SIDT2 SIK2 SIK3 SIPA1L2 SKAP2 SKOR1 SLC10A4 SLC18A3 SLC20A2 SLC22A7 SLC24A2 SLC25A27 SLC26A1 SLC35C1 SLC35F3 SLC35F6 SLC35G2 SLC39A3 SLC48A1 SLC4A10 SLC4A8 SLC5A1 SLC66A2 SLC6A7 SLC8A1 SLC8A3 SLC9A8 SLFNL1 SLIT3 SMARCD3 SMIM13 SMPD3 SMYD2 SNAP25 SNAP91 SNCA SOCS5 SORBS2 SORCS3 SOWAHA SPAG9 SPATA2L SPHKAP SPIRE2 SPPL3 SPRED3 SPRN SRPK2 SSH2 SSX2IP ST7 ST8SIA1 ST8SIA5 STAG3 STAM2 STMN3 STOML1 STX1A STXBP5 STYK1 SV2A SYN2 SYNE1 SYT13 SYT16 SYT4 SYT5 TANC2 TBKBP1 TCAIM TCF25 TCTA TCTN1 TENM2 TENM4 TENT5A TET2 TEX26 THPO THRA THSD7A TIMP3 TIMP4 TIPARP TLCD3B TLCD4 TLR10 TMCC2 TMEFF2 TMEM108 TMEM120A TMEM151A TMEM178B TMEM179 TMEM248 TMEM266 TMEM268 TMEM59L TMEM63C TMEM87B TMIE TMUB2 TNFRSF19 TNR TP53INP2 TPPP3 TRAF3 TRIM40 TRIM46 TRIM9 TRUB1 TSC22D2 TSLIG3C TSNAXIP1 TSPAN13 TSPAN2 TSPAN3 TSPYL1 TSPYL4 TTBK1 TTBK2 TTC13 TTC7B TTLL9 TUBA1A TUBB2A TUBB3 TUBB4A TVP23A UBR1 UBR3 UBXN6 UNC5D UPK2 UQCRQ USP35 VASH1 VEGFB VIM VPS13C VPS26B VPS9D1 VWA5B2 WASF1 WBP1L WDR7 WNT10B WNT9A WRNIP1 WSB2 WSCD2 XKR4 XKR6 XPR1 YPEL4 YWHAH ZAP70 ZBTB4 ZCCHC2 ZDHHC2 ZDHHC21 ZDHHC24 ZFYVE1 ZFYVE28 ZHX1 ZHX3 ZMYND11 ZNF324 ZNF324B ZNF365 ZNF382 ZNF584 ZNF774 ZNF804A ZPLD1 ZSCAN18 ZSWIM5

Column: NIHMS1734801-supplement-1734801_Supp_table.xlsx-10D-iGAN
Caption: at WiCell confirmed normal karyotype of all donor lines. Donor meta-data are included in **Supplementary Table 1A**
Genes (670): A3GALT2 ABCB8 ABCC10 ABCC3 ABCC8 ABCD2 ABHD14A ABHD15 ACE ACHE ACTL6B ACTR5 ACVR1B ADGRA1 ADGRB1 ADGRD2 AFG1L AFTPH AGAP2 AGAP3 AGRP AJAP1 AJM1 ALK ANK1 ANK2 ANKRD13B ANKRD23 ANKRD31 ANKS1B ANKS3 ANXA9 AP3B2 ARFGEF2 ARHGAP40 ARHGAP44 ARTN ASB16 ASIC2 ASIC3 ASPDH ATP1A3 ATP2B2 ATP6V0B ATP6V0D1 ATP6V1G2 ATP9A ATXN1 B3GALT2 B3GLCT B3GNT4 BACE1 BACH2 BAHCC1 BBS1 BCL11B BCL7A BDNF BEGAIN BEST3 BHLHE22 BMP7 BSN BSND BTN2A1 BTN3A1 C15orf61 C16orf82 C19orf38 C1orf116 C2 C2orf80 C3orf18 C4orf33 CA7 CACNA1B CACNA1C CACNA1D CACNA1G CACNA1I CACNA2D2 CACNB2 CACNB3 CACNG2 CAMK2N2 CAMKV CAMTA1 CAPN13 CAPN3 CATSPER1 CATSPERG CBARP CBX7 CCDC24 CCDC3 CCDC30 CCDC32 CCDC88B CCDC88C CCDC92 CD14 CD47 CDAN1 CDC25B CDH13 CDK6 CDKN1C CEACAM19 CELF2 CERS1 CERS6 CFAP210 CFAP43 CGREF1 CHRM4 CHRNA4 CHST1 CHST12 CILP2 CIMIP6 CLVS1 CLVS2 CMIP CNNM4 CNTN4 CNTN5 COL11A2 COL20A1 CORO2B CPE CPNE7 CPT1A CRACR2A CRB1 CREG2 CRHBP CRY2 CSRNP3 CTNND2 CUL9 CX3CL1 CX3CR1 CXCL14 CYB561D1 CYB561D2 CYP1A1 CYP2W1 CYP46A1 DACH1 DAGLA DCDC2 DCST1 DDN DEGS2 DGKB DGKG DGKI DHH DIP2C DIRAS2 DISP3 DKK3 DLGAP2 DLGAP3 DLL1 DLX2 DNAH1 DNAH7 DNAI7 DNAJB9 DNAJC12 DND1 DNM3 DOC2A DOCK3 DOK7 DPYD DPYSL5 DRC4 DSTYK DUSP26 DUSP28 EBF3 ECM1 ECT2L EEF1A2 EFNA5 EGFL8 EMCN EML6 ENDOU ENOX1 ENPP2 ENPP3 EPB41L1 ERN2 ESAM EVA1C EVI5L EVL FAAH FAM131A FAM135B FAM13C FAM151B FAM178B FBLN7 FBXL16 FBXO10 FER1L5 FGF12 FHIP2B FKRP FLRT1 FMN2 FNDC5 FOXD4 FOXO6 FSTL5 GABBR1 GABBR2 GABRA1 GABRB2 GAL3ST1 GAL3ST4 GALNT14 GAP43 GARIN5A GCKR GDF9 GDPD3 GFOD1 GGT7 GIPR GIT1 GLS2 GNAS GNB1L GPLD1 GPM6A GPR12 GPR155 GPR158 GPR35 GPR68 GPR83 GPR85 GRIA2 GRIK4 GRIN2B GSDMA GSDMB GTF2H5 HCN3 HCRTR1 HDAC5 HECA HEMK1 HERC1 HHAT HIC1 HIVEP3 HLA-DPB1 HLF HPCA HRH3 HSPA12A HSPA1B HYDIN ICA1L IDH3A IL17REL IL2 INSYN1 IP6K3 IPO13 IQCE IQCH IQSEC3 ISM2 ITGA10 ITIH1 ITIH4 JDP2 JMJD6 KAT2B KCNB1 KCNC2 KCND3 KCNJ12 KCNJ3 KCNJ9 KCNK3 KCNMA1 KCNMB2 KCNQ2 KCNQ4 KCNQ5 KCNS2 KCTD13 KCTD19 KIAA0319 KIDINS220 KIF17 KIF21B KIF5A KIFAP3 KISS1R KLC4 KLHDC9 KLHL1 KLHL26 KLHL32 KLHL41 KREMEN2 KRTAP12-1 KRTAP12-2 KSR2 KY LCNL1 LDB3 LETM2 LGI1 LHFPL5 LHFPL6 LHFPL7 LIG4 LINGO2 LMAN1L LMBR1L LPIN3 LRCH4 LRRC23 LRRC36 LRRC43 LRRC4B LRRC61 LRRC73 LTA LYRM9 LYSMD4 LYVE1 LZTS1 MACROD2 MADD MAGI2 MAMDC4 MANEAL MAP1LC3A MAP2 MAP3K6 MAPK10 MAPK11 MARCHF1 MATCAP2 MBD2 MC1R MDGA2 MEP1B MGAT4A MGAT5 MGLL MIB2 MICAL3 MITF MMP21 MON1A MRPS33 MSANTD1 MST1 MST1R MTSS1 MTSS2 MTURN MUC20 MVB12B MVP MYBPC1 MYBPC3 MYBPHL MYCBP2 MYH7B MYO5A NACAD NAGS NAPA NCAM1 NCAN NCOA6 NDRG4 NDUFA13 NEURL1 NEURL3 NFASC NGEF NIPAL1 NMNAT1 NOL4 NOS1 NOXRED1 NPAS1 NPHS1 NRBP2 NRCAM NRG2 NRXN1 NRXN2 NRXN3 NSD3 NTN3 NUDT18 OASL OGFOD2 OLFM4 OR51B6 OSBPL2 OTOP2 OTUD7A OVOL2 PACSIN3 PADI2 PAG1 PAK6 PBX4 PCDH9 PCDHA13 PCDHA4 PCDHAC2 PCDHB3 PCDHB4 PCDHB6 PCDHGB7 PCLO PCSK7 PDE4D PELI3 PHACTR1 PHF2 PHYHIPL PITPNM3 PKD1 PKD2L1 PLCL1 PLEKHG3 PLXNA1 PLXNA4 PNLDC1 PNPLA1 POU2F2 PPARGC1A PPFIA2 PPIP5K1 PPP1R13B PPP1R16B PPP1R3E PPP2R5B PRDM13 PRIMA1 PRKCE PRODH2 PRR29 PSD2 PTCH1 PTGIR PTPRE PTPRH PTPRN2 PTPRO PVR R3HDM2 RAB11FIP5 RAB26 RAB27B RAB3C RALGAPA1 RAP1GAP RAPGEF3 RBFOX1 RBM24 REEP2 RET RGS6 RGS7 RGS9BP RIMKLA RIMS3 RING1 RIPK4 RIPOR2 RIPPLY2 RMDN3 RNF43 RTN4RL1 RUNDC3B RXRB RXRG RYR1 S100Z SCAPER SCGB1A1 SCGN SCN2A SCN2B SCN3A SCRN1 SCRT1 SDC3 SDCCAG8 SEC11C SEC61A2 SEMA3A SEMA3B SEMG2 SEPTIN4 SERHL2 SERPINI1 SEZ6L SEZ6L2 SGIP1 SGPP2 SGSM1 SHANK3 SHISAL1 SIK2 SIRT5 SKOR1 SLC10A4 SLC17A1 SLC17A4 SLC18A2 SLC18A3 SLC22A7 SLC25A27 SLC35F3 SLC35G2 SLC38A3 SLC48A1 SLC4A1 SLC4A10 SLC4A8 SLC6A1 SLC6A7 SLC8A1 SLC8A3 SLFNL1 SMARCD3 SMIM13 SMPD3 SNAP25 SNAP91 SORCS3 SOWAHA SOX1 SP8 SP9 SPATA31H1 SPATC1 SPATS1 SPHKAP SPIRE2 SPRN SPTB SSH2 ST18 ST3GAL4 ST7 ST8SIA5 STAB1 STAM2 STARD9 STOML1 STRA6 STX1A STXBP5 STYK1 SUN1 SV2A SYN2 SYT13 SYT16 SYT4 SYT5 SYVN1 TANC2 TCAP TCTA TCTN1 TDRD6 TENM2 TENM4 TEX14 TEX26 TFAP2E TFR2 THBS3 THRA THSD7A TIAM2 TLL1 TLR10 TLR9 TM6SF1 TMCC2 TMED6 TMEM108 TMEM120A TMEM151A TMEM178B TMEM59L TMEM63C TMIE TMTC1 TNR TNXB TOPAZ1 TOX TP53I13 TPPP3 TRIM46 TRPV1 TSHZ3 TSLIG3C TSNAXIP1 TSPEAR TTBK1 TTBK2 TTLL9 TUBB3 TVP23A UBA7 UBR3 UPK2 UQCC2 UROC1 USP35 VAX1 VEGFB VIPR1 VPS9D1 VWA5B2 VWA7 VXN WDR7 WFDC5 WHR1 WNT10B WNT9B WSCD1 WSCD2 XKR4 YJEFN3 YPEL2 YPEL4 ZAR1 ZBTB4 ZFYVE28 ZHX3 ZMYND12 ZNF250 ZNF276 ZNF324 ZNF324B ZNF365 ZNF382 ZNF396 ZNF512B ZNF774 ZNF804A ZNF831 ZSCAN18

Column: NIHMS1734801-supplement-1734801_Supp_table.xlsx-10D-iGLUT
Caption: at WiCell confirmed normal karyotype of all donor lines. Donor meta-data are included in **Supplementary Table 1A**
Genes (858): A3GALT2 ABCD2 ABCG1 ABLIM1 ACOT12 ACTL6B ACTR10 ACVR1B ADAM32 ADAMTSL3 ADAP1 ADARB1 ADGRB3 ADGRG7 ADGRL3 ADO AFF4 AFTPH AGTPBP1 AJAP1 AKAP9 ALCAM ALDH1L2 ALMS1 ANGPT2 ANK1 ANK2 ANK3 ANKRD11 ANKRD23 ANKRD31 ANKRD36C ANKRD40 ANKS1B ANXA2 AP3B2 AP5M1 APBA2 ARHGAP18 ARID1B ARNT2 ARPP19 ASPDH ASTN2 ASXL3 ATAD1 ATAD2B ATAT1 ATE1 ATF2 ATG13 ATOSA ATP11B ATP1A3 ATP2B2 ATP5MF-PTCD1 ATP6V0D1 ATP6V1G1 ATP6V1G2 ATP9A ATXN1 ATXN7 ATXN7L3 B3GALT2 B3GAT1 B3GNT4 BACE1 BACH2 BAHCC1 BASP1 BBS5 BCHE BCL7A BHLHE22 BICD1 BICRAL BLOC1S2 BLTP1 BNC1 BORCS7 BRAF BSN BTBD9 BTN2A1 BTRC C12orf76 C15orf61 C1orf105 C1orf53 C2orf80 C4orf33 CACNA1B CACNA1C CACNA1D CACNB3 CACNG2 CADM2 CADPS CAMKK2 CAMSAP2 CARF CARS2 CASD1 CASP3 CCDC175 CCDC3 CCDC30 CCDC32 CCDC42 CCDC91 CCDC92 CCNG2 CD14 CD226 CDC42BPA CDC42BPB CDH8 CDK5 CEP170 CERS6 CERT1 CFAP43 CFAP68 CHD2 CHRM4 CHRNA3 CHRNA4 CHRNA5 CIMIP6 CIRSR CLASP1 CLIP1 CLVS1 CLVS2 CMIP CNTLN CNTN5 CNTNAP2 COA8 COG8 COL10A1 COL6A1 COP1 CORO1A CORO2B COX19 CPE CPEB1 CPEB2 CPNE7 CRACDL CREB5 CREBL2 CREG2 CRK CRTC1 CRTC3 CSNK1A1 CSNK1G3 CSRNP3 CSTPP1 CTNND2 CTSS CYB561D1 CYB5R4 CYP1A1 CYP2R1 CYP3A5 CYP46A1 CYP7B1 DACH1 DCUN1D2 DDHD2 DENND1B DENND2A DERL2 DGKI DIP2B DIP2C DIRAS2 DISP3 DKK3 DMXL2 DNAH9 DNAJB9 DNAJC12 DNAJC5 DNM3 DOCK3 DOCK5 DOK4 DOK5 DOK6 DOP1B DPYD DPYSL3 DPYSL5 DRD2 DUSP15 DUSP28 DYNC1LI2 DZIP3 EBF1 EBF3 ECT2L EDIL3 EEA1 EEF1A2 EFCAB5 EFHC1 ELAVL4 ELOVL2 EML6 ENAH ENO2 ENOX1 EOMES EPB41L1 EPM2AIP1 EPS15L1 ERICH1 ERV3-1 ESAM ETFB ETV5 EVI5L EVL EXOC5 EXOC6B EYS FAF1 FAHD1 FAM13C FAM151B FAM167A FAM168B FAM177B FAM219B FAM229B FBXL16 FBXL17 FBXL20 FBXO11 FCGR1A FCHO2 FERD3L FGF12 FHIP2A FMN2 FMNL2 FNDC5 FOXD4 FRK FRS2 FRYL FSTL5 FTH1 FTO FYN FYRD1 GABBR1 GABBR2 GABRA2 GAL3ST4 GAP43 GAREM1 GARNL3 GCNT4 GDAP1 GFOD1 GFOD2 GGNBP2 GGPS1 GHITM GLRA3 GNB1 GNL1 GOPC GOSR1 GPC2 GPHN GPM6A GPR12 GPR155 GPR161 GPR35 GPR83 GPR85 GRB10 GRIA2 GRIN2A GRM5 GRXCR1 GSDME GTF2H5 H3-3B HAPSTR1 HARBI1 HARS1 HCN1 HCN3 HDAC4 HDGFL3 HECA HECTD1 HERC1 HES4 HIVEP3 HMOX2 HOMER2 HORMAD1 HOXB13 HPCA HS3ST4 HS6ST3 HSPA12A HSPA13 HSPA1L HTR1B ICA1L IGIP IL12A INO80D INPP4A INSIG2 INSM2 INSYN1 INSYN2B IPO9 IQCE IQCJ IQCJ-SCHIP1 IRF2BP2 IRX1 ISCA1 ISL2 ISLR2 ITGA9 JAZF1 JDP2 JMJD6 JOSD1 JPT1 KANSL1L KANSL3 KAT2B KAT6A KCNB1 KCNC2 KCND3 KCNJ12 KCNJ3 KCNJ9 KCNK10 KCNK3 KCNMA1 KCNMB2 KCNS2 KCTD7 KDM4A KIAA0825 KIDINS220 KIF1A KIF21A KIF21B KIF5A KIFAP3 KITLG KLC1 KLC2 KLC4 KLF10 KLF11 KLF12 KLHDC10 KLHL1 KLHL2 KLHL28 KLHL29 KLHL32 KLHL41 KLHL42 KMT2E KPNA4 KSR1 KSR2 KY LAMTOR3 LATS2 LEAP2 LETM2 LGALSL LHFPL6 LIG4 LIMK2 LINGO2 LMBRD2 LRRC36 LRRC4B LRRC4C LRRC57 LRRD1 LRRFIP2 LYSMD1 LYSMD4 LYZ LZIC LZTS1 MACROD2 MADD MANEAL MAP1LC3A MAP2 MAP9 MAPK1 MAPK10 MAPK11 MAPK6 MAPRE2 MARCHF1 MARF1 MATCAP2 MBOAT2 MCTP1 MDGA2 ME1 MED13L MED19 MEF2A MEGF11 MEP1B MFAP3L MGAT4A MGAT4C MICAL3 MINAR2 MINDY2 MLN MMD MRPS33 MSRB3 MTMR4 MTMR9 MTSS1 MTURN MVB12B MXI1 MXRA7 MYCBP2 MYH15 MYO16 MYO5A MYOCD NAA11 NACAD NADK NBEAL1 NBL1 NBPF20 NCAM1 NCAN NCOA5 NCOA6 NDEL1 NDFIP2 NDRG4 NDUFA10 NEBL NEK7 NEURL1 NEUROD1 NF1 NFASC NFIA NFKBIL1 NGRN NHLH2 NKAIN1 NKAIN2 NLK NPTN NRCAM NREP NRG1 NRG2 NRXN1 NRXN2 NSD3 NT5C2 NTM NTRK3 NXPH2 OASL OBI1 OLFM1 OLFM3 OSBPL2 OSBPL8 OSBPL9 OSTM1 OTUD7A OXSM PACSIN2 PAG1 PBRM1 PCBD2 PCBP3 PCDH17 PCDH9 PCDHAC1 PCDHB10 PCDHB11 PCDHB12 PCDHB14 PCDHB15 PCDHB4 PCDHB6 PCDHB7 PCDHB9 PCDHGA1 PCDHGA2 PCLO PDE1C PDE4D PDIK1L PEX5L PGBD1 PGPEP1 PHACTR1 PHC2 PHC3 PHF14 PHF21B PHOSPHO2 PHYHIPL PICALM PIGC PIK3IP1 PIP4K2B PLCL1 PLCXD2 PLEKHA8 PLPP6 PLPPR1 PLXNA4 PMFBP1 PMS2 PNPLA1 PNPLA8 POLK POLN POU4F2 PPFIA2 PPM1E PPP1R13B PPP1R18 PPP1R1A PPP2R5B PRDM13 PRKCA PRKCB PRKCE PRKG1 PROX1 PSD2 PSMD9 PTPRB PTPRH PTPRN2 PTPRO PTPRR PURA PXDNL R3HCC1L R3HDM2 RAB27B RAB3C RAB3GAP2 RAB3IL1 RABL2B RALGAPA1 RAP1GAP RAPGEF4 RASSF1 RBFOX1 RBFOX3 RBKS RBM33 RBM4B RBM5 RBMS3 REEP2 RET RFFL RGS17 RGS4 RGS7 RGS9BP RICTOR RILPL1 RIMKLA RIMS1 RIMS2 RIMS3 RIPPLY2 RMND5A RNF103 RNF185 RNF19B RNF41 RNF5 RPL14 RPS6KA2 RPS6KA5 RTN4 RTN4RL1 RUNDC3B RUNX1T1 SAMD3 SAXO2 SBNO1 SCAMP1 SCAND3 SCAPER SCG3 SCHIP1 SCLT1 SCMH1 SCN2A SCN2B SCN3A SCN9A SCNM1 SCRG1 SCRN1 SCRT1 SCYL3 SDCCAG8 SDK1 SEC61A2 SEMA6D SEPTIN4 SEPTIN7 SERGEF SERPINI1 SETBP1 SETD2 SEZ6L SGCD SGIP1 SH3GL3 SHISA6 SHOC2 SHTN1 SIK2 SIM1 SIPA1L2 SKAP2 SKIDA1 SLAIN2 SLC10A7 SLC16A14 SLC17A2 SLC17A4 SLC18A3 SLC22A7 SLC25A27 SLC35G2 SLC4A10 SLC4A8 SLC7A6 SLC8A1 SLC8A3 SLFNL1 SLIT3 SMARCAD1 SMARCD3 SMDT1 SMIM13 SMPD3 SMYD2 SNAP25 SNAP91 SNCA SNX19 SOD2 SORBS2 SORT1 SOWAHA SOX5 SPAG9 SPHKAP SPPL3 SPRN SRGAP1 SRPK2 SSBP2 SSH2 ST7 ST8SIA1 STAG1 STAM2 STARD9 STAU1 STK32A STMN3 STOML1 STX1A STX2 STXBP5 STXBP5L SUN2 SUPT7L SWT1 SYN2 SYNE1 SYNE2 SYT1 SYT13 SYT16 SYT4 SYT5 TADA2A TANC2 TANK TAOK1 TBKBP1 TBR1 TDRD6 TENM2 TENM4 TERB1 TET2 TFAP2E THRA THSD7A TLCD3B TLE1 TMCC2 TMEFF2 TMEM151A TMEM178B TMEM200C TMEM268 TMEM59L TMEM63C TMEM81 TMUB2 TNFRSF4 TNKS TNR TOMM5 TOX3 TP53BP1 TP53INP2 TPH1 TPPP3 TRAF3 TRAPPC6B TRIM36 TRIM9 TRIT1 TSC22D2 TSHZ3 TSNAXIP1 TSPAN19 TSPAN2 TSPAN5 TSPYL4 TTBK1 TTBK2 TTC13 TTC29 TTC7B TTLL1 TTLL9 TUBA1A TUBE1 TUBGCP4 TVP23A UBR3 UQCRB USH1G USP3 USP47 VAMP4 VASH1 VIPAS39 VPS13C VPS26B VPS37A VPS39 VPS45 VPS54 VPS9D1 VWA5B2 WASF1 WDR7 WDR82 WDR93 WNT9A WRNIP1 WSB2 XKR4 XKR6 XPR1 YARS1 YPEL1 YWHAG ZBTB10 ZBTB16 ZFAND3 ZFP30 ZFYVE1 ZHX1 ZHX3 ZKSCAN1 ZKSCAN2 ZKSCAN5 ZKSCAN7 ZKSCAN8 ZMIZ1 ZMYND11 ZNF124 ZNF136 ZNF197 ZNF250 ZNF251 ZNF322 ZNF324 ZNF324B ZNF333 ZNF34 ZNF35 ZNF354C ZNF365 ZNF382 ZNF385D ZNF391 ZNF445 ZNF506 ZNF512 ZNF521 ZNF584 ZNF664 ZNF713 ZNF740 ZNF774 ZNF776 ZNF804A ZNF821 ZNF827 ZSCAN12 ZSCAN26 ZSCAN29 ZSCAN9 ZSWIM5 ZSWIM6

Column: NIHMS1734801-supplement-1734801_Supp_table.xlsx-10E-iDAN
Caption: at WiCell confirmed normal karyotype of all donor lines. Donor meta-data are included in **Supplementary Table 1A**
Genes (346): ABCG8 ABHD8 ACKR1 ACTN2 ADGRB2 AGAP2 AGAP3 ALCAM ALK AMER2 ANO4 ANXA1 ARHGAP26 ARL6IP5 ASCC2 ASIC1 ASPNAT ASTN1 ASTN2 ATPAF2 ATXN1 B4GALNT1 BACH2 BBOF1 BBS5 BBS7 BICDL1 BSN C12orf76 C15orf61 C2CD4A C2CD4B C4orf50 CACNA1C CACNB2 CACNB3 CADM3 CALHM1 CAMK2G CATSPERT CAVIN2 CBX4 CCDC127 CCDC32 CCDC54 CCDC85A CCNO CD300C CEP85L CFAP36 CHRM2 CHRNB2 CHRNB4 CISD2 CKMT1A CKMT1B CLCN6 COG1 CPB1 CPLX1 CPNE4 CRHBP CRHR1 CRMP1 CSPG5 CTNNA2 CTNND2 CTSB CXXC4 CYP4V2 DCLK2 DCTN1 DIPK1A DISP2 DMXL2 DNAH6 DNAJC12 DNAJC6 DNM1 DOK6 DRC3 DTX1 EFCAB6 EGLN1 ENO2 EPCIP EPHA5 EPHB1 ETFDH EXOC8 EYA1 FAHD1 FAM167A FAM171B FARP1 FBN2 FGF17 FGF18 FHOD3 FLACC1 FOXK1 FSCN2 FUT9 FXR2 GABBR1 GALNT10 GALNT13 GARIN1A GBX1 GIT2 GNAS GNG12 GOLGA2 GPR85 GPRIN3 GPSM1 GPX8 GRIA1 GSDME GUCY1A2 HAP1 HIVEP3 HKDC1 HPCAL1 HS3ST2 HSD17B2 HTRA1 ICA1L ID4 IFI16 IFI27L2 IL36R IL7R IQCE IRF5 ISL1 ITIH3 JMJD6 KCNB1 KCND3 KCNH7 KCNJ1 KCNJ5 KCNMA1 KIAA0408 KIAA1549 KIF26B KIFC2 KLC1 KLHDC8B KLHL41 KRT34 LACTB LDLRAD4 LETM2 LGI2 LGI3 LHB LIMCH1 LINC02210-CRHR1 LOC100653049 LRRC23 LRRC24 LY6H LYSMD2 MACO1 MACROD2 MAP1A MAP2K4 MAP6D1 MAPK9 MAPT MARCHF1 MCFD2 MCRIP2 MEIG1 MFAP3L MICAL3 MICALL1 MICOS10-NBL1 MINAR1 MMP15 MMP3 MOB3A MOCS2 MON1A MPP3 MTCL3 MTHFR MTMR3 MXRA7 MYC MYH7 NBEA NBEAL1 NBL1 NCALD NCS1 NECAB2 NEDD4L NEFM NEIL2 NEURL1 NFAM1 NIPAL4 NKX2-1 NMB NSD3 NSF NTM OLFM2 ORAI2 PAFAH1B1 PCDH9 PCDHAC1 PCMT1 PCSK2 PDE1B PDE4DIP PDP1 PDYN PHC3 PHGR1 PIH1D2 PIP5K1B PLA2G1B PLEKHM1 PLXDC1 PLXNA4 PMFBP1 PODXL2 POLR2F POMT2 PPFIA3 PPP1R1C PPP2R2B PRCD PRKAR1A PROS1 PRR16 PSD2 PTH1R PTP4A1 PZP RAB4B RALGDS RAP1GAP RAPGEF4 REG1A RERG REV3L RFK RGS7 RGS7BP RILPL1 RMC1 RNASET2 RUNDC3B RXFP3 SCG2 SCG3 SCN3B SCOC SCRN1 SDSL SEC62 SEZ6L SGIP1 SGSM2 SHC3 SHISA7 SHOX2 SI SLC22A23 SLC22A7 SLC25A22 SLC35G5 SLC39A6 SLC4A5 SLC8A1 SLC9B2 SMIM29 SNX29 SORCS3 SPACA9 SPATA31G1 SPOCK1 SRPK2 SRSF12 ST3GAL5 ST6GALNAC2 STH STOML1 SUSD5 SV2A SYNJ1 SYT2 TAC1 TAOK3 TBC1D10A TBC1D24 TCAIM TCEA3 TCTA TEX2 THBD TMCC3 TMEM121B TMEM14A TMEM151B TMEM170B TMEM178A TMEM50B TMOD2 TNFAIP6 TOM1L2 TP53AIP1 TRAF6 TRAK2 TRAPPC9 TRIM2 TRIM32 TRIM46 TRIM7 TRPC3 TRPC7 TRUB1 TTC9B TTLL11 TXNL4B UBR3 UNC13A USP31 UTS2B VASH1 VPS13C WNT3 WSB2 XKR6 ZBTB4 ZBTB41 ZFHX4 ZFYVE1 ZNF365 ZNF584 ZPLD1
